Paper: PMC7211924
Gene lists read by software from the paper's tables and supplementary files (Rummagene). Names were converted to human gene symbols, whatever the organism studied; row order is not kept.

Column: pnas.1919410117.sd03.xlsx-Tomahto-Unnamed_0
Genes (72): LMTK2 DYRK1A TBK1 LYN CDK7 ROCK1 ERBB2 CDK13 RPS6KA3 MAPK3 SRC ROCK2 PRKDC GRK2 PLK1 EPHA2 BMPR1A VRK3 CDK17 CIT IRAK4 CSNK1A1 EEF2K CDK5 AAK1 CDK4 BRD4 CAMK2G RIOK1 NRBP1 RIOK2 STK17B HSPB8 GAK PAK4 CDC42BPA CASK EGFR PKN1 COQ8A WNK1 MAPK1 MTOR PRKCA PRKCZ MAPKAPK2 CLK3 PRP4K STK3 CAMK2D RPS6KA1 VRK2 SLK CDK9 MAPKAPK3 PDK1 SCYL1 TRIM28 CLK2 PKN2 PDPK1 PTK2B CHEK1 CDK1 GRK6 DAPK3 COQ8B RIPK2 PXK TRRAP IGF1R CAMKK2

Column: pnas.1919410117.sd03.xlsx-Full_Proteome-Unnamed_0
Genes (68): PKN1 BMPR1A PXK CDC42BPA GRK6 GAK HSPB8 NRBP1 DYRK1A SLK CDK4 PRP4K PRKCZ AAK1 MAPKAPK3 STK3 PRKCA ROCK1 CLK3 EPHA2 CASK MAPK1 CDK7 SYK CIT CAMK2D TRIM28 EGFR DAPK3 VRK3 VRK2 PDK1 CAMKK2 IGF1R CSNK1A1 SCYL1 PAK2 MAPK3 MAPKAPK2 PLK1 PTK2B CHEK1 BRD4 RPS6KA1 RIPK2 PAK4 MAP4K5 TBK1 WNK1 TRRAP PRKDC RIOK2 SRC PKN2 RIOK1 RPS6KA3 LYN ROCK2 MYLK CDK5 CDK9 PRKD2 CLK2 EEF2K PDPK1 IRAK4 COQ8A ERBB2

Column: pnas.1919410117.sd01.xlsx-Target_Peptides-Gene_Symbol
Genes (77): CLK3 VRK3 CDK4 LMTK2 PTK2B PRKCA PRKD2 CAMKK2 IRAK4 PAK4 CIT STK17B CDK5 VRK2 MAP4K5 MYLK SYK RIOK1 RIOK2 HSPB8 PLK1 EGFR DAPK3 CDC42BPA CDK7 PRP4K CLK2 CAMK2D RIPK2 RPS6KA3 CDK17 TRRAP IGF1R MAPKAPK2 MTOR STK3 SCYL1 CDK1 PKN1 CHEK1 COQ8B SRC BMPR1A GAK PDPK1 CDK9 EPHA2 MAPK1 LYN CSNK1A1 PRKCZ PRKDC BRD4 ERBB2 EEF2K MAPK3 TRIM28 COQ8A CASK ROCK1 NRBP1 GRK6 AAK1 SLK PAK2 PXK CAMK2G GRK2 ROCK2 DYRK1A WNK1 RPS6KA1 TBK1 PKN2 PDK1 MAPKAPK3 CDK13
